Paper: PMC7350910
Source: Rummagene, which extracts columns of genes from supplementary tables. Genes are given as human symbols even where the study used another organism, and not in the table's order.

Column: Table_2.doc-0-GENE
Caption: and for VCAN, LTBP4, SPP1, GLCCI2, and CRHR1 SNPs (the oligonucleotides used are in **Supplementary Table S2**)  (A) List of primers for SNP validation; (B) allelic and genotypic frequencies of SPP1 and LTBP4 and statistical results  Click here for additional data file
Genes (5): LTBP4, VCAN, TNFRSF10A, SPP1, CRHR1

Column: Table_4.doc-0-GENE
Caption: DAPC analysis sorted out 21 non-synonymous and 22 synonymous SNPs (**Supplementary Table S4**)  DAPC analysis SNP output  Click here for additional data file
Genes (15): IL15RA, PIK3C2G, PIK3R3, LAMA4, IL36A, ACTG1, SMAD7, MYH4, PPID, CIAPIN1, ATP6V1C2, LAMA1, ATIC, COL4A1, TNFRSF10A

Column: Table_4.doc-0-GENE_1
Caption: DAPC analysis sorted out 21 non-synonymous and 22 synonymous SNPs (**Supplementary Table S4**)  DAPC analysis SNP output  Click here for additional data file
Genes (13): COL4A4, FN1, MET, MMP2, ITGB6, LAMB1, VCAN, COL6A3, LAMA2, LAMA1, VWF, SMG1, ITGB8
